Paper: PMC3663441
Gene lists read by software from the paper's tables and supplementary files (Rummagene). Names were converted to human gene symbols, whatever the organism studied; row order is not kept.

Column: v1.xml-Table_1-Mutated_Gene
Genes (10): CRKL, RPS6KA6, RAF1, SPRED1, MAPK3, MAP2K2, RPS6KA3, SOS1, MAPK1, MAP2K1
